Paper: PMC10912339
Gene lists read by software from the paper's tables and supplementary files (Rummagene). Names were converted to human gene symbols, whatever the organism studied; row order is not kept.

Column: main.nxml-Table_1-Protein
Genes (8): C1R, C1S, C2, C3, CFB, FCN2, FCN3, MBL2

Column: mmc1.xlsx-Supplementary_material_3-Protein; mmc1.xlsx-Supplementary_material_4-Protein
Genes (7): C1S, C2, C3, CFB, FCN2, FCN3, MBL2
